Source: Rummagene, which extracts columns of genes from supplementary tables. Genes are given as human symbols even where the study used another organism, and not in the table's order.

Genes (6): MRPL10 MRPL15 MRPL36 MRPL39 MRPS16 MRPS31
Column: CAM4-10-3655.nxml--Gene_Symbol
Caption: six MRPs in ovarian cancer was positively correlated, with the strongest correlation being between MRPS**1**  Six MRPs in response to HE4 in ovarian cancer cellsMRPL10MRPL15MRPL36MRPL39MRPS16MRPS31

Genes (175): ADK AGFG1 AK5 ALG2 ANK3 ANXA7 ASB1 ASF1A ASNS ATF3 ATF4 BCCIP BCL2A1 BMP2 CARS1 CASP4 CCDC186 CCL18 CCN2 CD55 CDK7 CDKN1A CDV3 CEBPG CHCHD1 CHUK COG3 COL27A1 COL4A6 COL6A3 COX15 CREB1 CWC27 CXCL2 CXCL5 DDIT3 DDIT4 DDX21 DDX50 DUSP1 EDN1 EGR1 ELOB EPS15 ETFRF1 ETS1 EVA1A EXOSC1 EXOSC5 EXOSC7 EXOSC8 FBXW4 FGF2 GADD45A GAR1 GDF15 GNG5 GPAM GRPEL2 GTF2F2 H1-0 H2AC25 H3-5 H4C15 H4C8 HBEGF HDAC9 HECW2 HERC4 HHAT HIF1A HIPK2 HMGA2 IL11 IL1A ING3 INTS12 INTS6 JAG1 KDM7A LIF LPAR1 LRPPRC LSM5 LYAR MAFF MAFG MAFK MMP3 MNAT1 MRPL10 MRPL15 MRPL36 MRPL39 MRPS16 MRPS31 NDUFAF4 NDUFAF6 NDUFAF8 NEDD4 NFE2L1 NFKB1 NFKB2 NFKBIB NFKBIE NGF NIFK NIP7 NOC3L NOP56 NOS3 NR3C1 NT5C2 PDCD11 PDCD6 PLAU PLAUR PNO1 POLR3A POU2F2 PRKCA PSMD6 PSMD8 PSME4 PTGS2 PTHLH PUM3 RAB3IP RBM34 RCL1 RELB RNF19A RPS6KB1 RRP12 RRP15 SDAD1 SDCCAG8 SERPIND1 SH3KBP1 SIRT1 SLC1A4 SLC1A5 SLC38A1 SLC7A11 SMKR1 SMNDC1 SNAPC1 SNAPC5 SNRPB SOCS3 SPP1 STC2 TAF4B TAF7 TFAM TIMM23B TIMM9 TMEM216 TNFRSF10A TRIB3 TRUB1 TXLNG U2AF1L4 UBE2M UTP15 UTP23 VAMP4 VEGFA WARS1 XBP1 YARS1 ZC3H8 ZDHHC6 ZEB1 ZFAND6
Column: CAM4-10-3655-s002.xlsx-Sheet1-name; CAM4-10-3655-s002.xlsx-Sheet1-shared_name
Caption: overview of these 19 modules. The genes in each module are listed in Table **S2**  Table S2  Click here for additional data file

Paper: PMC8178508
